Paper: PMC8744257 (part 1 of 2)
Source: Rummagene, which extracts columns of genes from supplementary tables. Genes are given as human symbols even where the study used another organism, and not in the table's order.

Column: 12915_2021_1213_MOESM11_ESM.xls-Pure-Mito_Proteome-Unnamed_53
Caption: KO using CRISPR/Cas9 technology to delete genomic regions leading to gene inactivation in both HCT11**6**  Additional file 11:. Table S6. HCT116-mito proteome spectral count data
Genes (1493): RANGAP1, CKAP4, IKBIP, RPL7, KIAA1191, FDX2, PPP1R9B, IDH3G, LEMD3, TRMT10C, CD63, ATP5MF, SCARB2, RMDN1, PABPC1, CLYBL, TAP1, CHCHD1, GTPBP10, CHCHD2, MYO19, PMPCA, PALLD, NDUFS3, ITGB1, MYOF, MRPL39, PDPR, SLC25A22, PCNT, ABCC2, ACSL5, DHODH, TIMM17A, MCCC2, CD59, POLG, RRAS2, CYCS, FRMD8, ABCD3, CAPZA1, ERO1A, RPL22L1, AUH, HMOX2, AASS, RAB1B, MRPS35, MTHFD1L, UBE2V1, PKP2, YWHAG, CS, ERP44, TRUB2, NIPSNAP3A, CKMT1A, CENPV, SUCLA2, PI4K2A, CALR, GUF1, KIF23, CDC50A, CLPB, GNS, ACADM, SUN2, NDUFB8, MTCH2, PLOD1, RUVBL2, RPL29, COX6B1, ISCA2, TRIT1, DNAJA1, ALDH1B1, DNAJC19, FAHD2A, MCCC1, MTHFS, ATP5MJ, ATAD3C, PGRMC2, ATP12A, PA2G4, LACTB, TRABD, TMT1B, RPL21, SLC12A2, HIGD2A, TMED10, SERBP1, MIF, MMUT, SCO1, PVR, DKK1, UQCRH, KHSRP, PISD, NADK2, BCKDHA, HDLBP, ATP6V1G1, CEP128, BCAP31, MRPS15, MRPS24, NEU1, RNASEH1, TRIM4, GUK1, CDC42EP1, PLEC, DHRS4, ATP5MG, ELAC2, TWNK, CDC42BPB, COX20, ATP5MK, ACSF2, ARL6IP5, PDCD6IP, SUMF2, CLTC, RCC1, MRPL30, TOMM5, QDPR, MRPS28, MTX3, NDUFAF1, FLAD1, MRPL42, OCLN, MRPL3, TPD52L2, PCK2, CHD4, CDK5RAP1, MFN2, NT5DC2, FXN, HSDL2, HNRNPA1, ABLIM1, MRPL48, APOOL, PYCR1, RAB7A, MFN1, NIPA1, MRPS18B, AGK, DNAJC11, MLEC, TMEM126B, SUSD2, EARS2, ACTN2, PARK7, GSTZ1, PSMD2, RPL14, SYNJ2BP, MRPS34, VDAC2, HNRNPC, EIF2S1, AGPAT5, QTRT1, OXCT1, ATP2B1, NDUFV2, AK2, ME2, PNPT1, RPUSD4, RPL36AL, MDH2, MRPL11, PPIB, MRPS16, SLC25A20, GOSR2, CNPY3, MLF2, RPS16, MRPL20, RAB33B, SGSH, PCCA, RIDA, CDC42BPA, PPOX, GAA, PDHA1, TCP1, COQ6, UBA52, RPL26, MRPL49, NLN, PIGBOS1, PTPN1, SLC25A19, PRDX5, SPRYD4, CPT1A, FKBP1A, EPDR1, IQGAP1, TUBA1B, COX14, OCIAD2, HSP90AB1, PLBD2, HMGB1, NOMO1, P4HB, COA3, SURF4, MOGS, FOXRED1, FMC1, NLRX1, DTYMK, PMPCB, COQ9, NDUFS5, TMX1, PALM, NCEH1, PDK2, EMC2, FASTKD2, MKI67, CCT8, GLDC, NUDT19, NDUFA2, PEX16, RPL23, CPT2, P4HA1, MRPS9, SLC25A12, RPS8, TJP3, CXADR, SLC25A15, FDFT1, SPG7, PLXNB2, SUOX, ACLY, PHKA2, GTPBP3, METTL8, SDF2, C1QBP, GSTP1, NIT1, EXOC6B, CHCHD10, HDHD3, ACSF3, PDHX, AIFM1, ATPSCKMT, GOSR1, NDUFA5, YWHAQ, MRPL32, CEP63, DHX30, HYOU1, DNASE2, TUBB4B, SMC1A, EMC6, PYCR2, ALDH3A2, MRPL54, CHCHD4, COX6A1, RHOA, RPL23A, RAC1, SEC61B, FKBP2, RPL8, SEC62, RPL13, ESYT1, NME2, HSPB1, PTPRS, SSR4, METAP1D, BSG, ATP5F1C, NDUFB9, FLNA, MARCHF5, RPL28, RPS2, PARL, MTIF2, GLG1, H4C1, CYP24A1, RPL3, GPR180, HMGN2, PDIA4, SPR, COX5A, SMIM10L1, PNPLA8, KPNB1, NDUFAF2, NDUFB6, MRPL57, SCAMP4, MTERF3, LSR, LAMP1, HEXB, LYRM4, KYAT3, REEP5, YWHAH, TFRC, DMAC2, GDI2, FECH, TRNT1, ODF2, EPB41L2, TOP1, HAGH, MRPS14, MBOAT7, NDUFB5, CLPX, IVD, SLC25A3, GADD45GIP1, RDH13, VAT1, MRPL22, NTPCR, ACP2, PDP2, ARMC1, EMC1, TLN1, MRPL16, NDUFA8, PDIA6, POR, MRPL18, ISCU, HCCS, TOP3A, HSPA8, FAM162A, ARPC1B, NDUFB1, SMIM12, SLC25A4, ATP5F1E, TMEM126A, RAB12, TMEM9, ARMC10, ITGB6, RAB2A, PLPBP, RARS2, RBBP4, CYB5B, AFG3L2, COMTD1, RPS11, ACAA2, TEX264, AGPS, TMEM258, VRK1, CEP152, GSR, ACSL1, PTGES2, ACAA1, CNPY2, MRPL55, TSPAN3, HINT2, LEMD2, FAM161A, YES1, H2AC12, NIT2, RPL34, PLOD3, COX4I1, MRPL47, RPS5, MRM2, LGALS3, ANXA1, RAB35, TIMMDC1, SUPT16H, AHNAK, IDH3B, TIMCC, RPL32, RAB8A, MRPL19, SFXN4, FDX1, ALYREF, MTPAP, SEPTIN10, RPL18, CCT5, NECTIN2, HCFC1, THNSL1, PRDX1, ACTR3, LGALS1, GCSH, FLOT1, MPZL1, RAB8B, NGRN, VPS35, ACTG1, TPI1, SCAMP2, CRAT, EMD, SLC25A6, COX5B, PPDPF, AK3, OSBPL8, LIAS, MRPL34, RDH14, CCT2, ECI1, ATP6V0C, CMPK1, SEPTIN7, TRMT1, STOML2, LLGL1, SMCHD1, ATAD3A, FH, TXN2, MACROH2A1, MTRF1L, RAB11A, NPM1, ABCB10, EPCAM, NONO, H1-2, PLS3, SLC16A1, CSRP1, TAF15, RPL35A, PLSCR1, ENDOG, RALB, CLPP, CISD2, GRPEL1, NFU1, CUTA, HSPA5, AP2B1, RDX, CALML5, IDH3A, PTCD3, SCD, RABAC1, KPNA2, EEF1D, MRPL36, MALSU1, HMOX1, NIF3L1, COLGALT1, GCAT, CROCC, MRPL14, RRBP1, YBEY, PTGR3, ALDH2, ESYT2, AKAP12, EPB41, CTSA, SEPTIN9, PDE12, HACL2, CTTN, TRMU, NDUFB2, RPL38, SH3BGRL3, MYH10, FARS2, TACO1, UNC93B1, UQCRQ, CLPTM1, GAPDH, AURKAIP1, TOMM22, ALDH7A1, LDHB, NUP155, EXOC1, NT5C3A, AGFG1, CASK, IMMT, ZYX, TMEM201, CTSD, EPN2, H2BC12, FARSA, PRSS1, PDLIM5, TMEM192, NUP153, HIBCH, ACTB, RBM14, SCO2, TIMM10, DNAJB11, HIBADH, GDAP1, HSPE1, VASP, HSD17B4, GATB, DARS2, KIAA1671, CTNNB1, CEP135, PTPMT1, OGDH, RPL15, DLAT, EIF4A1, GNG12, H2AZ2, NDUFB11, MYL6, NCBP2AS2, MRPL37, REXO2, MPST, DMAC1, NME3, GNG5, NUDT9, TPM3, BBC3, MTFR1L, LYN, S100A6, OXSM, B2M, MISP, PTGES3, EHD4, EGFR, HMGCL, HNRNPM, HNRNPA2B1, UQCC2, STK24, TOMM70, MTNAP1, MRPL2, PSMG1, FDXR, HMGA1, TRMT5, CISD3, EMC8, LMNB2, RHOG, PHLDA2, CYFIP1, NDUFAF4, VTN, ATP6V1H, MAVS, MYL12A, ALDH4A1, STARD9, ITGA2, TMCC2, CAPZB, MRPL12, SPTLC1, FAAH2, SLC25A24, MRPL41, H3C1, SLC38A1, NDUFS2, TMEM223, RBFA, LYPLAL1, ATP2A2, SCAMP3, MRPS31, PLK4, MRPL27, MGST3, H2BC14, MECR, NUCLEOLIN, GMPPA, COA1, MTHFD1, CTSB, CISD1, PTK7, HM13, MICU1, HSPA1A, PARP1, CD40, MRPL44, COX7A2L, ACAD9, GTPBP6, PTTG1IP, COX7B, FAM3C, RPLP1, MRPL58, PDLIM7, NECAP2, SND1, MTFMT, RTN3, L2HGDH, DSG2, CLDN3, ACADVL, GNB1, MANF, LMNA, KITLG, SPPL2A, RPL10A, MRPL28, CHMP1A, ETFB, HNRNPA3, FASN, BPHL, MRPL38, SLC16A3, CHDH, MRPS5, ANXA2, MTLN, ACOT7, BCAT2, MRPS30, NUP35, H2BC4, LRRC59, D2HGDH, GPAM, RTN4, NDUFA9, NDUFAF3, DDRGK1, DIABLO, CFL1, TRUB1, KGD4, PUS1, MRPS11, REEP6, ACTA2, OXNAD1, BAK1, METTL17, STT3B, RACGAP1, GOLGA7, NDUFS7, TIMM21, LDHA, TIMM8A, AK4, EPS8, MRPS2, NQO1, TUBA1C, GANAB, CBLN4, RPL6, MAD1L1, NPTN, ACTN1, MYH9, KDSR, RPN1, TPM4, AADAT, NDUFB7, UQCRC1, TJP2, ABHD11, FABP5, RAB5B, UQCRB, VDAC3, NARS2, PHKA1, RHOT2, JUP, AKR1A1, RPS17, LYRM7, SFPQ, ALB, ABCB7, TUBB3, RPN2, RPUSD3, ACBD5, COX6C, NDUFB3, NDUFV1, PCBP1, YWHAZ, ETHE1, POLG2, NIPSNAP1, PKM, EZR, SRPRA, NDUFB10, HSP90B1, MRPS12, GLYR1, UTS2, BAX, HLA-A, MRPS33, MICOS13, TPP1, SLC35F6, MRPL10, SEPTIN8, FASTKD4, MRPS18C, GJA1, HNRNPH3, MRPS23, COQ8A, UQCRC2, HMGN3, CLCN7, SOD2, HADHB, SLC1A5, XPNPEP3, COX18, RAB14, GFM2, SQOR, LLGL2, SDF2L1, PPIA, TOMM40, SAMM50, DSG1, ARVCF, RPL24, NPM3, DTD1, DLD, COX7A2, BCS1L, MRM1, CYC1, NDUFA12, SPCS2, CCDC51, ERP29, PLS1, QRSL1, EEF1A2, FAF2, ISOC2, RAP1B, ATP5PB, PLPP2, VAPA, VAPB, MTFR2, CCSAP, CHCHD6, EPHA2, PACSIN3, HMGN1, TOMM20, IPO5, MMADHC, LGMN, RPL19, ACADS, MAIP1, ACADSB, TMED9, GLIPR2, ALAS1, STX8, CNBP, HMGN4, OGDHL, MAGI1, ADPGK, MIPEP, MRPS10, MGME1, NSUN2, FZD6, MPC1, PCMT1, PET100, TFB1M, C8orf82, NUP93, BAIAP2, EMC4, HBB, SDHB, AKAP1, NDUFS8, MRPL21, CAVIN1, KARS1, CALD1, RAP1A, DHX9, ATAD3B, LIMA1, MRPL43, MTX2, FASTKD5, CDC42SE2, GNAI1, MTG1, SLC25A36, EI24, SIRT3, COQ5, ARL8B, H2BC13, ITPR3, NDC1, FKBP8, CTSL, CAV1, SSBP1, PGK1, TUFM, PPT1, TOR1AIP1, PDF, PRKDC, NSDHL, GLRX5, SPNS1, MTX1, DSP, SLC35A4, NUP210, MTHFD2, SHMT2, KIF4A, HSD17B10, RAB10, HDHD5, TIMM22, ECHS1, ERAL1, SEC61G, VTA1, MTERF4, TUBB8, POF1B, DPP7, H1-10, MTO1, MACF1, CAT, TSFM, CLTA, YWHAE, SLC25A11, EIF4A3, APMAP, LPP, GHITM, GLA, TKT, DDX47, ATAD1, FAT1, MRPL24, LBR, MRPS21, GLUD1, SDHA, CBFA2T3, UQCC4, TFB2M, MFF, MRPL45, CYB5R3, VTI1B, RAB5C, TAMM41, AHCY, SURF1, EHD1, ATPAF1, SPTAN1, MSN, ABCC1, CEP350, ALDH3B1, TPM2, DNAJA2, AMFR, POC5, SNAP23, YME1L1, NCLN, SARDH, SNX3, CORO1C, DBN1, BCL2L13, CTSZ, MRPS22, PTBP1, SSR3, PHB1, ATP5F1B, SLC5A6, SLC7A5, RAN, LAD1, TDRKH, GFM1, MRS2, XRCC5, GPRC5A, SERPINH1, CD151, TECR, NOA1, MRPL40, CMC1, LONP1, TUBB, SLC20A1, NRAS, DNAJC15, PTPN11, HARS2, ADRM1, PALM2AKAP2, MTFP1, METTL15, SOD1, RAB5A, TXNDC5, SLC25A10, YWHAB, UQCRFS1, MRPL15, PSAP, SUPV3L1, IARS2, DUT, GNAS, PTPRK, RPL10, VMP1, NAAA, HSPA6, ALKBH7, ATP5F1D, MMAB, SLMAP, MT-ND5, GRHPR, RCC1L, PTCD2, RBM4, CCT3, TFAM, RDH11, GLS, CPS1, ATP5F1A, PI4KA, HMGB2, CYB5R1, ATP6V1B2, NDUFAF8, BCKDK, RPS10, DGLUCY, UQCC3, RHOT1, MRPL4, MRPL33, NIPSNAP2, TUBA1A, ATP1B1, ABHD10, MRPL53, GNB2, CGN, EEF1G, ACSL3, ACO2, NFS1, MTDH, TMEM43, NDUFB4, DDX28, FAR1, SFXN2, HSDL1, PRNP, HSD17B8, PRKCSH, GRSF1, H2BC18, ASPH, MRPS25, PSIP1, AKR7A2, ADAM10, XRCC6, SARS2, PTMA, H2AC6, HSP90AA1, ANKRD30A, ECSIT, RPL31, MT-ATP6, SEC61A1, SEC22B, CTNND1, HMGA2, FLG2, PDK3, TTC19, ZC3HAV1, GRPEL2, BAG3, DCD, PDP1, CTNNA1, GART, UFD1, SPRR2A, SFXN1, MRPL51, CTCF, SPCS1, UHRF1, PGRMC1, SSRP1, CREG1, HP1BP3, RPS27L, ENDOD1, SPTBN1, YIPF5, NUCB1, SMPDL3B, HSPD1, SRPRB, POLDIP2, PDHB, YARS2, HADH, ECHDC1, TJP1, UBXN4, RPS21, HIP1, NDUFA7, SPATA20, ATP5ME, NAXE, CYBRD1, GATD3, DAP3, TRAP1, H2BC5, ETFA, UBE2V2, LAP3, NDUFA10, RPS14, DLST, RCC2, SDR39U1, MSRB2, MRPL35, MAOA, GPT2, CMAS, POLRMT, CARS2, EEF1A1, EXOG, ATP5IF1, PRKCD, ATP6V1D, AARS2, RPL27A, EEF1B2, PAM16, NSUN4, PEX14, GPX1, MRPS6, MRM3, TAGLN2, PRDX4, QTRT2, SLC39A14, FSCN1, CSE1L, SUCLG2, HK1, UNG, MRPL13, FAHD1, COA6, MRPL9, C10orf67, MRPS17, AHCTF1, RAB21, OGT, SLIRP, NDUFS1, SEPTIN2, MAOB, DNAJB1, OPA1, SEL1L, GSTK1, H1-4, SLC2A1, ATP5PO, CHCHD3, NDUFS6, ACTBL2, SLC3A2, GNAI2, H1-0, MTIF3, TK1, MPC2, GOT2, NDUFC2, TBL2, PLD3, KANK2, ITPRID2, RPL4, DDX5, CARD19, PNPO, DDX17, DHTKD1, MRPS7, LYPLA1, SRP9, VCP, DGUOK, CNN3, RSAD1, LASP1, VANGL1, LAMTOR1, GATC, ETFDH, PPP1CA, LRPPRC, RAB13, FPGS, LMAN1, TMEM109, MYO1C, SACM1L, PLCD3, RALA, AP2A1, COQ7, LMNB1, RPL22, NT5DC3, IBA57, HLA-C, PRDX3, DBT, ALDH6A1, EPHB4, HADHA, EEF2, SFN, SACK1F, KHDRBS1, ALDH9A1, OMA1, MICU2, REV1, PFN1, IDH2, HTRA2, PLK1, SUCLG1, PDLIM1, DSTN, ATP6V1A, CORO1B, STX7, LIMD1, FARP1, RPL35, SLC25A46, PHGDH, ACOT9, ALDOA, RPL18A, MCAT, ALDH5A1, CD9, SYNGR2, RAB1A, ECH1, TMEM11, SEPTIN11, PTCD1, MCU, KTN1, RAB15, MRPS18A, GPD2, LARS2, CDH1, MIEF1, MRPL17, GLB1, SDHAF2, COQ8B, RPL13A, ATP13A1, MAGEB2, HSPA1L, NDUFA11, BNIP3L, TMEM160, NXF1, HSPA9, RPL17, SLC38A2, CDCP1, MT-CO2, SUMF1, MARCKSL1, DHCR7, OAT, TSPO, MT-CO3, MRPL52, ACAT1, COXFA4, PCCB, DHRS2, PDIA3, TMPO, RMDN3, MRPS27, VWA8, F11R, TRMT2A, RPL7A, HRAS, MTFR1, COA7, RPL5, PHB2, SFXN5, WDR1, APOO, IFI30, TIMM29, TMEM70, CPOX, DYNC1H1, MRPL50, GNA11, ALDH18A1, DDX3X, ALKBH1, RPL11, OCIAD1, SIRT5, LETM1, ATP1A1, ENO1, NHERF2, PICALM, TRIP12, MGST1, DNLZ, CDC42, ATP5PD, SLC25A5, SLC25A1, PC, TRIM28, CNP, CRIP2, TMEM65, GRN, ACSL4, SLCO4A1, RAP2B, ITGA3, ABCB8, BAG2, BDH1, CAPZA2, CLDN7, TRMT61B, USP30, PLP2, MRPL23, GARS1, ATP1B3, ERLIN1, DDOST, CBR4, MRRF, TXNRD2, ACOX1, EXD2, HAX1, NME6, WARS2, TMEM141, ACOT13, MTARC2, TST, SLC25A28, PGAM5, MAP4, DNAJA3, NDUFAF7, DCXR, TEFM, CUEDC1, RAB6A, ARG2, PTRH2, COQ3, PPTC7, PPIF, CNTROB, TIMM50, GCDH, PKP4, RPL12, SEPTIN6, MIX23, APEX1, G3BP1, NDUFA1, SUGT1, PPA2, MACROD1, TMX2, MRPL1, ARMCX3, TIMM44, LGALS3BP, SFXN3, NDUFA13, ATL2, SMIM20, TMEM256, MRPS26, VDAC1, MISO1, NEDD1, HIGD1A, SLC17A5, ECI2, PREPL, DCBLD2, PRORP, PLGRKT, TIMM23, TARS2, CCDC127, SQSTM1, UFL1, MYO1D, CRYZ, SLC25A21, THEM6, PTRH1, NDUFA6, GFER, MIMS1, DBNL, SIAE, OXA1L, HRNR, ITGB4, VARS2, COTL1, ROMO1, NDUFS4, NPEPPS, PITRM1, TBC1D10B, CEP41, FLNB, RPLP2, HNRNPU, RPL30, TMEM245, TMEM41B, VAMP3, MT-ATP8, SLC46A1, CLIC1, NFXL1, SCARB1, CCDC47, MRPL46, DECR1, CANX, SLC25A13, ACTN4, CACYBP

Column: 12915_2021_1213_MOESM7_ESM.xls-HCT116_BioID_CLUH-Unnamed_35
Caption: CLUH proximal environment, we decided on using a complementary in vivo BioID proximity-labeling approach [**3**]  Additional file 7:. Table S3. HCT116 BioID spectral count data
Genes (2323): TACC2, TAF9B, VAPA, RSL1D1, AIP, CCNL1, MRTFB, QSER1, SH3PXD2B, TBC1D4, SRPK1, S100A4, ARID1A, HMGA2, SNRPF, SARNP, UPF1, PPFIA1, ROCK2, PRIM2, BOLA1, AHSA1, SNRNP40, HLA-A, HMOX2, DDX18, CWC25, RELA, THNSL1, CACUL1, SF1, HSPA6, VCL, CLK3, TNRC6A, RPL36, CHAMP1, IDH3B, RTCB, DSG2, USP6NL, POLD1, CBX8, ADISSP, CDC37L1, ALDH1A3, SYMPK, FHIP1A, CHD4, FAM133A, PPP1CA, TPR, NALCN, SRSF3, NMD3, SERBP1, IFT74, ATPAF2, JCAD, ZNF143, RBM5, RGPD5, PLIN3, BBX, EEF2, EXPH5, PPIP5K2, TSSC4, MCM3AP, SMN1, SUMO2, RFC1, PDAP1, KRT17, TMED9, ARHGEF11, TUBB4A, KRT16, KIFC1, NAA15, SLC25A6, PFAS, MTHFD1, CHAF1A, PAF1, GLUD1, MAP4K2, SIN3A, ANKS1A, GPKOW, TUBA4A, METAP1, SNRPC, DOK1, BAG4, KIAA1217, TSC22D2, PTPN1, PTK2, GDI2, SFN, DBN1, SCAF11, TSNAX, PAPOLA, ADIRF, AARS1, TAB2, TBC1D9B, RAP1GAP, SLC25A3, PHF3, RPL38, HP1BP3, SF3B6, ORC2, HAT1, RPS13, CPOX, RAB11FIP5, ZNF436, UBE2D2, PCNA, PGK1, DCTPP1, RBM39, UPF2, NACC1, RPL18, RBM4, BLK, ADA, CDC5L, RPS20, OPA1, INF2, RAB8A, PSMD12, SH3GL1, CAPZA1, NHSL3, EML4, PRPF8, NEK9, TNPO1, PFKP, GTF2E1, SRSF9, SLC3A2, STX5, PDHX, PLAA, ANXA5, SNX2, GAPVD1, YBX3, AIFM1, NFATC1, TERF2IP, TAF3, SECISBP2, BPTF, MKI67, STOML2, C19orf33, FEN1, GSTO1, DHX57, ILF2, DDX55, PRCC, UBA6, YWHAB, MPHOSPH10, PWP2, RPL10, RPSA, ITGB4, MED12, SPAG9, CCDC6, PHKA2, NARF, TFRC, LIG3, XRCC4, PLEC, MDC1, ARID4B, HSD17B10, SSR4, ZFP1, CEP170, USP14, AARSD1, DVL2, HBS1L, TUBB3, PPP1R12C, CSNK2A1, UBP1, TKT, XAB2, ASCC3, HMGXB4, HRNR, GATAD2B, HSP90B1, MAPK1, DDX39B, PDP1, PPL, CLK1, SRSF11, RBM8A, TUBB2A, TMA7, TMEM131, ACBD3, CLTC, RAB11FIP1, ZRANB2, PSMC5, SBSN, SMG7, ARHGDIA, RPS14, CYFIP1, LRBA, EYA3, RPS26, SAP18, CHMP1A, EDF1, NAP1L1, KNL1, CCDC43, ARFGAP2, CCNK, KIF20B, NUP50, PUS3, SRSF5, UTP18, KIAA1143, SNRPD2, GBF1, TIPRL, DNAJC7, KIF1C, PSME3, RPL22L1, PRC1, DDX42, LSM12, TXN, RPL29, MAPK8IP3, UTP3, ECHS1, WDR82, ANP32E, H1-2, DDX19A, CUEDC2, NEK5, U2SURP, SRRM1, PSMC1, NANS, IGF2BP3, TMED10, ASNS, NELFE, HLCS, RNF10, AKAP9, ARHGAP21, LAD1, BCCIP, ACSS2, DYNC1LI2, TRIM28, TACC1, ARHGAP35, PPIA, ZCCHC17, SWAP70, BTAF1, API5, DCP1A, ACTN2, MYL12A, INPPL1, LMO7, OSBPL3, RAB3GAP2, HMGB2, RPL12, CEP192, WAPL, CSTB, SF3B3, EIF4ENIF1, EIF3K, GEMIN5, CTR9, GATD3, SREK1, CCNT1, PMPCB, CBLN4, CRIP2, EEF1A1, CDC42BPB, TPM3, COPA, HNRNPR, PNN, SRSF6, CCDC124, PPP2R5C, KCNJ8, MTR, AASDHPPT, HLTF, CDR2L, YAP1, BCLAF1, ABLIM1, PDCD2L, RPL5, CCDC59, RPL34, GLOD4, EIF2S3, HPRT1, HIBADH, RP9, ANKRD50, PPP1R9A, DHX15, HM13, SCYL2, BCR, PDE12, MAGOHB, SVIL, MCM4, FAM120A, CZIB, SF3A1, POGK, MTPN, TBL2, UIMC1, TMF1, CC2D1A, ELP4, SUMO1, TRAP1, SMARCC2, CBX3, RNF113A, HMGN2, ITGB6, RPL4, OGA, PFDN2, CHD8, SHMT2, TLE3, ARPC2, SPATS2L, MAP1B, AHNAK, RASAL2, SAP130, ANKRD30A, ARPIN, OTUB1, PFKM, HSPA4L, NFKB1, ATG9A, PSMD1, NUP62, YBX1, ACACA, SLC7A5, MTHFD1L, NKAPD1, CLIC1, C12orf57, MAPRE1, ENO1, PRDX6, FAM114A1, LTA4H, FAF2, PSMD14, EWSR1, DYNC1H1, LAMB3, TTC1, SLC4A1AP, COX17, NR3C1, PABPC4, GFPT1, C1orf116, AHCTF1, TRIM25, ANAPC4, EMSY, SUGP1, KIF21A, AHNAK2, PIK3C3, EEF1E1, PARVA, LSR, DDX20, EIF3B, C1orf198, UBXN6, EIF5, ZNF579, ZFC3H1, FANCI, CKB, PATJ, TRA2A, PLS1, OCRL, IDH3A, SNRPD3, SLK, DYNLL2, EZR, EIF3G, NUP93, RNH1, CACTIN, RPN1, DTD1, HPCA, USP8, MATR3, PRPF38B, TRMT10C, ICE2, PHB2, NHERF1, CCT4, CFL1, CDK12, RIPK2, HSP90AB1, GRB2, HSPA4, TBC1D15, TBCB, TRIP11, HSPE1, NRGN, DNAJA2, BAG3, LBR, VIRMA, SLC25A1, MACROD1, APBB1, LLPH, FAM117B, NIPSNAP1, AATF, BRD4, ARID2, HMGCS1, PPP2R2D, ECH1, RAB10, KLHL5, TOR1AIP1, TADA3, PSMD11, C9orf78, H2AC7, FMR1, TES, SCRIB, PIAS2, DSTN, NOP14, UQCRC1, STAP2, DDHD1, HNRNPUL1, CDC27, ZMYND8, EIF4B, APRT, SEPTIN9, UBE3A, RBBP6, ASMTL, IBTK, DBT, PFDN6, COX7A2, LZTFL1, SAE1, RINL, USP36, WDR18, TRIP12, TNS3, RPL23, GANAB, TOMM22, PRKAR2A, UBFD1, RABGAP1, CNOT1, CEP43, SLC2A1, THUMPD1, GNAI2, DDX6, TTK, MED19, RABL6, RAB5C, MRPS28, PGAM5, WBP4, CTNNA1, BUB1, TCF20, USP38, SMG9, SIPA1L3, TRMT1, AKAP1, CAPZB, POLR2M, PPM1A, TIMM50, CEP350, MYO6, ARF5, MAGED2, RPS24, TMSB10, PCF11, NOC2L, UCHL5, FLG2, DDX5, ZC3H4, PAXX, NUCKS1, PES1, CNN2, PHACTR4, CTNND1, PRMT1, NAPG, ZNF84, CSF1R, SPEN, DIAPH1, KRT18, XPNPEP3, DLAT, HSPA9, TFDP1, ZNF185, SREK1IP1, PPA1, ADNP, DPYSL2, COPS8, CDK5RAP2, ANKHD1, OTUD4, ATXN2, UBE2M, TTC4, ARPC5, PHC3, NSF, DCAF1, DCAF7, ARHGAP17, MED13L, LLGL2, ABRAXAS2, RPL27, COPB1, RPL11, EIF4A3, ZMYM3, TMEM164, NFAT5, POLDIP3, PPP1R18, CIP2A, MYO9B, OBI1, BZW2, TOMM34, PMPCA, CBL, CCAR1, RBL1, CNOT3, ACTR5, GINS4, TAB3, PDIA3, NCOR2, LTV1, ASF1B, ESS2, INO80, PEF1, MARF1, PPP6R3, CARMIL2, CLSPN, PARG, EHD1, PSMC3IP, HNRNPH1, GNL2, WDR44, ARGLU1, NAP1L4, RTF1, ERCC5, RPLP0, NSFL1C, TNFRSF10A, DHX38, ZBTB35, HDAC1, EPB41, KIFBP, SRP9, USP11, GLRX, KTN1, VDAC2, EIF4G2, ACTB, ATG2B, CUL5, C1orf174, SLTM, S100A16, EHMT2, DFFA, SNRNP200, ZDHHC5, DHPS, CLIP2, DCTN2, TFIP11, MTMR1, EIF4A1, CRK, RPL21, PXN, STK3, CAPN1, LSM14B, PIH1D1, SCAMP1, TBC1D10B, NCAPH, TP53BP2, LASP1, LARP4, RPLP2, EHMT1, BIRC6, ALDOC, ARHGEF10, XRN2, IRS1, CPNE3, PHB1, SUPT16H, OSBP, SF3B2, SHCBP1, GNA12, SIPA1, PLCB3, RBM22, PAFAH1B1, RPL9, UBA1, KRI1, DDX1, EIF2S1, SNU13, ARHGAP18, TBL3, LRIF1, RPL27A, BICRA, KIF1B, TP53BP1, PPP1R10, EPS15, SETD2, DVL1, CDC20, RPL10A, ASPSCR1, N4BP1, MCM2, SYN1, PICALM, ARL6IP4, RBBP4, RPL7, TUBB6, CROCC, FBLL1, CACNG6, XIAP, PABPC1, FANCD2, TPD52L2, ZCCHC10, SFSWAP, SMARCA4, DDX23, GFM1, IARS1, GNB2, H4C1, OGDH, GTSF1, NASP, PRKCSH, TEX2, EIF3F, ZNF672, DDX28, RPL24, NIFK, NONO, SNX6, KATNAL2, PEX14, SRRM2, CSDE1, NUMA1, LARS1, ADRM1, WRAP73, MAP2K3, FBXO22, RRP15, CCT8, RPS18, LRRFIP1, SH3KBP1, SPATS2, CALU, HSPA1A, CASP3, TMCO4, SLC4A7, ARHGAP27, SLC1A5, CAPZA2, RACK1, FLNA, ERO1A, ZC3H15, CDK9, MORC2, ABHD10, SSB, PURB, CDR2, ARFGAP1, SLMAP, ATP2C1, KRT2, VWA8, COIL, UTP14A, KPNB1, SRP19, EMD, PPP2R1A, PTER, HNRNPA1, CLUH, ATG3, KDM3B, PA2G4, AMPD2, MAT2A, PSMG1, MTDH, SOWAHC, HSPA5, SND1, KMT2A, RBM6, AP3B1, NUDT21, NOL10, DDX46, TXLNG, GTF3C1, TPPP, RUFY1, GPI, TJP1, UTS2, CFDP1, PRPF40A, TRIM72, FRG1, CEBPZ, RNPS1, CPS1, PNP, PRDX3, CKAP4, MAPT, ILF3, TUBB4B, TWF1, TRAFD1, TSC1, FAU, ACLY, KRT14, TCF7L2, MARCKSL1, EIF1AD, BUB3, RAB15, SCFD1, CEP97, RPL14, NOLC1, ATP5PD, COPG1, PKP3, SORD, STAT3, RAVER1, HSP90AA1, CLEC16A, PTPN12, CDK1, RPL15, PRPF19, MLXIPL, PARD3, XRN1, RGPD1, GCN1, HCFC1, ATP1A1, MAGI1, EIF4H, STAG2, PDIA6, PRSS3, NANP, N4BP2, ZNF318, ANKZF1, ELAC2, ANXA3, ENAH, VDAC3, ABCE1, DST, RAB13, DDX10, SUPT20H, PRDX2, PKN2, MSN, PALD1, CTSB, CUL2, CD2AP, DIDO1, ATP5PB, DUT, ITGB1, TARS2, KIF14, SFPQ, CNOT10, SLU7, ZNF451, RABEP1, BIN1, NDUFS1, DHX9, LETM1, POLD3, RPLP1, PDS5A, TOP2A, SON, USP7, FH, GOLGA2, TANK, SHB, ANKRD17, DLD, CAPG, ACOT9, CHORDC1, CDC37, IMPDH2, CAVIN1, RANBP1, VPS26C, ARID4A, ARPC1B, POLA1, MAP4, FSCN1, ATE1, HELLS, PSIP1, DKC1, H2AC1, RBP1, PPP2R2B, ABL2, CEP55, CPSF7, ESRP1, SBNO1, IPO9, MIPEP, DNAJC8, ACSL3, GAK, QRICH1, PHGDH, CDK13, FBL, HDGFL2, NT5DC1, ZNF250, SPTBN1, TAF6, CCNT2, PAK4, DNAJB1, DNAJC9, BAIAP2L1, ARHGEF16, ZNF281, RGPD3, RCC1, TARS1, NLRP2, STRBP, OSBPL6, RPL13, XPO7, DDX56, ASPH, DRG1, RPRD2, RBMX, ACIN1, DDX17, MIF, PGD, KLC1, SNRNP27, TRIR, JMJD1C, MEF2A, MTMR6, ABT1, DNMT1, RPS28, RRM2, KIAA1671, SAP30BP, BICD1, FKBP3, EPS15L1, CTDP1, HNRNPF, NUP155, ZC3H18, ABI1, SMC3, PSMD8, PPFIBP1, DHX29, MIA3, HNRNPDL, CDO1, WNK1, C1orf52, SRPRB, SORBS1, GYS1, SRPRA, UBE2I, NOSIP, THOC2, GSPT1, WASHC2A, BTF3, KRT1, PASK, DARS1, RPS21, ARFIP2, TAB1, KANK2, PRP4K, GPN1, BZW1, L3MBTL3, ATP6V1B2, PHF21A, RUVBL1, SACK1H, SPAG5, BUB1B, NPLOC4, PAXBP1, ELAVL1, UNC45A, ACP1, HYCC1, SART1, UBXN4, WRN, SCYL1, PTPN23, LSM14A, NFRKB, ERLIN1, YTHDF1, POLR2B, SMC2, NUP88, RPL13A, AFG2B, ARCN1, NFX1, TNRC6C, PQBP1, HNRNPA0, STRAP, POLR1C, WAC, CXADR, CARS2, RPL35A, SRSF1, RBM12, DCTN1, APEX1, PLS3, SNX9, PIP4K2C, AFG2A, FKBP4, CCT7, PTPN2, RIF1, KNSTRN, HNRNPA3, HMGB1, BLM, FHL1, ANXA4, ERI1, SART3, PALM, RAB7A, G3BP2, ZNF362, TOX4, EIF4E, TPT1, ELOA, FN3KRP, ZNF644, KLF4, DSP, NUMB, MTUS1, SMC1A, USP5, HIBCH, DNMBP, YWHAG, RRP9, OLA1, DBNL, ADD1, PRRC2B, PTPN13, KHDRBS1, PHKA1, RPL30, VCPIP1, SPAG7, RNGTT, TLN1, CYC1, GRSF1, SEC61B, RNF31, FABP5, EIF3D, ZC3H14, HAUS6, FAM91A1, ADSS2, SHROOM2, UTP25, TANC1, MED13, PPP1CC, EIF4A2, SUCLG2, CSTF1, SLC25A5, PLEKHA1, SRP54, GTF2E2, CDC42, AP3D1, AK1, GTF2B, FDXR, MLLT6, SERPINH1, EGLN1, PEBP1, SERPINB9, CRNKL1, WDR1, C8orf33, ALDOA, FLNC, MCCC2, MAP2K1, HNRNPAB, LMNB1, SRP14, HNRNPK, FNBP1L, RAB21, IPO5, YWHAZ, TSFM, NOM1, MCRIP2, LUC7L, RPL31, CUL3, WIPI1, CUX2, ZBTB21, CBX5, FUBP3, ITPRID2, VCP, PFN1, ABCF2, SAMHD1, RIOK1, AQR, BAZ1B, DNTTIP2, SNX1, ANXA2, CCDC50, RPS8, FXR1, DDX27, CLASRP, JPT1, FAM3C, KIF11, HSPD1, SUGP2, GOLGA3, VTA1, LDHA, TRIO, NMT1, LRCH1, SUPT5H, VDAC1, TWF2, FNBP4, CRYBG3, SRSF10, NME1, H1-0, EIF3C, PSMD4, MYCBP2, MAP7D3, TERF2, SNAP29, TFCP2, PPME1, EP400, HSPH1, BOLA2, TAF15, CCNB1, CASP8, MCCC1, ROR2, AGTPBP1, BYSL, ACO1, TPX2, PCCA, ACYP2, SMU1, WDR62, R3HCC1L, DENND4C, RPL22, PYM1, MACF1, LEMD3, CAMSAP2, MAPK1IP1L, PSME1, TUFM, ALKBH5, CDC73, SNRPA1, IGSF1, BRIP1, JAKMIP3, ZNF609, CWF19L1, POLR2H, CHMP5, HNRNPC, PDLIM1, SYAP1, IRF6, EPRS1, STAM, CUX1, CAMK2D, ARHGAP1, MYO1E, MYBBP1A, EIF6, COPZ1, RBM10, PALM2AKAP2, SHANK2, L2HGDH, ATP2B2, TRIOBP, REPS1, GTF3C5, S100A10, KIF13A, SUMF1, ZHX2, PSMC2, SAV1, UBXN7, ME2, HSPB1, PRRC2A, GNB1L, NDUFA10, ILKAP, SLBP, IPO8, MINK1, LRRC47, AFTPH, ITPR3, DNAJC2, BRD8, PPP1R13L, NUP133, TMA16, NUP214, RNF169, SEC24A, STRN3, PCNP, SUB1, RAB6A, PPAT, CCT6A, TENT4B, MAP3K7, ZFP91, PDCD5, GPBP1L1, ZC3HAV1L, NEDD8, MTA2, EPS8L2, LRRC59, HDGF, CDC42EP4, CTBP2, NDRG1, CKMT1A, RPL6, GPRIN1, MAP4K4, ZCCHC8, KIAA1191, TBCE, DCUN1D4, PRRC2C, ATAD3A, INTS1, BLTP3B, FAM193B, PITRM1, RPS10, EHD4, RPL7A, PRDX1, TEX264, PABIR2, RBM25, WBP11, S100A11, MTAP, CUL4B, RPS27A, YLPM1, DHX8, FIP1L1, HMGN1, EIF2D, MYSM1, MTREX, PRMT5, SNIP1, CCDC137, TTC21B, FLII, HDAC6, PTPN11, TOPBP1, PPP1R2, KRT9, TUBA4B, ANP32B, PPP4R3A, UBR5, LARP4B, ZNF507, HACD3, CGN, BAIAP2, BACH1, PUF60, PABPN1, CCT2, UBXN1, ERH, SMNDC1, MYO1C, RAB11A, CNOT2, PDLIM5, SAMD1, PALLD, PCBP1, NUDCD1, NCAPG, SKP1, ECHDC1, CYLD, WWP2, PIAS1, EDC4, EEF1G, CCDC9, FAM171A2, TXNDC12, IL18, UBTF, KRT5, TCERG1, ATXN7, EIF1AX, TUT7, TOP1, DDX3X, NELFA, SEC16A, RPL3, RNF2, SNX5, PFN2, NAT10, PSMB6, CHAF1B, NAMPT, AIMP2, CNN3, NDUFV1, MYH9, ZNF280D, PEAK1, BCAP31, TLK2, WASF2, SYNJ1, SEPTIN11, ZFYVE19, PSMA7, HTATSF1, STAU1, ARF4, RPS19, PHIP, ALYREF, REEP5, FERMT1, BRD9, SPTAN1, PCBP2, USP16, INPP5F, KIF23, NUP153, FASN, RPS3, TBC1D5, SURF6, TUBB, MED1, GOLGB1, PPIG, EIF4G3, NFKB2, RBCK1, NUDT5, PUS7, BRIX1, EXOSC9, OSBPL8, ARAP1, PGAM1, C2CD5, IDH2, MTA1, ATP5IF1, RPS5, MYH14, ARHGAP12, PDCD11, SERGEF, SERPINB1, TCF25, DLST, NOP56, WIPI2, LIMD1, SNRPB, NAV1, WDHD1, LUC7L2, PIN1, RTF2, USO1, CTPS1, CDC40, STAT1, LEO1, RNMT, TCOF1, PGM1, ESYT2, CHERP, TIMELESS, TNRC6B, NUB1, MADD, PARN, HNRNPA2B1, EDC3, ITCH, KDM3A, VPS51, RPS3A, YARS1, PTGES3, GSR, TARDBP, MFAP1, NPEPPS, RBM17, PPP3CA, FUS, STEEP1, CCDC85C, ARHGAP5, RFC4, KLC2, STRN, RAI1, RAN, RPL8, METAP2, WDCP, C1orf35, FTO, SYNCRIP, PTBP2, EVPL, SNCG, GTF2F2, H1-10, TIGAR, TFAM, GTF3C4, PYGB, ARFIP1, LONP1, OAT, CIAPIN1, IQGAP1, KNOP1, ZMYM1, SRSF2, RAB14, ENSA, ATP5MK, DDX19B, CARS1, PRDX4, PRPF4, MYOF, ATP6V1A, TXNL1, HDHD5, PSME3IP1, STT3A, WDR33, EEF1D, PC, ANXA6, CYRIB, RANBP2, INTS12, GSTCD, WDR43, GOLGA5, ESPN, CAMSAP3, TMEM263, CFAP97, KRT19, FAM50A, RAB35, EIF3H, NOP16, NOL6, ZFYVE16, RPL28, KRT10, TMPO, RAI14, AFF4, LLGL1, NOL11, GNAI3, TAF4, USP39, KRT8, RANBP3, EIF2S2, INTS4, RTRAF, GLO1, FUBP1, CCP110, NSRP1, OGFR, GOLGA1, MGA, CDCA2, LSG1, BICD2, CCT5, CKAP5, TRIM65, TAF9, MYO18A, EIF3A, PRMT7, RRM1, ORC3, SP100, MAST3, S100A7, COBLL1, ASAP1, MAP1S, NKAP, ELP3, CSRP1, NRBF2, ZMYM4, PNPT1, ZC3HAV1, GOT2, WASHC5, DDX51, IFT46, GATAD2A, MSH2, FXR2, LUC7L3, SNX18, CAP1, KIF5B, HMGA1, TRIP10, PAK2, ZNF687, RPL35, CSNK1A1, TATDN1, JPH1, UBAP2, MRPS21, PRPF3, GTF2A1, ATXN2L, CARMIL1, KRT3, COPB2, EPB41L2, SERPINB5, PRKRA, SPDL1, SF3B1, PIK3C2A, AGK, HUWE1, ATXN3, ANLN, NOP2, ATAD2, PDPR, VANGL1, PCM1, ERBIN, IGBP1, DCXR, RPL23A, UBE2O, PSMD9, USP47, ESYT1, PARK7, IMMT, VRK1, PRKDC, CD2BP2, ZNF552, NFKBIE, WDR45B, RPS17, BMAL1, BRAP, PSMB5, MAP7, RINT1, MRPS31, TOP2B, CLCC1, MSH6, THOP1, ARHGAP29, PRORP, PCMT1, DENR, ZGRF1, SEC23IP, EBNA1BP2, HSPA1L, CASP7, CPSF6, LSM4, RUVBL2, GLS, PSMD2, NCAPD2, GART, UBR4, PSMD3, CHMP4B, PDXDC1, DICER1, TRIM4, ZC2HC1A, DHX30, FAAP20, PPIB, SUCLA2, DHX16, FASTKD4, GOLPH3, EFHD2, HECTD1, RPS2, CEP85, STAM2, RPS6KB1, ZNF148, CDKN2AIP, CAPRIN1, SYNRG, POLR2A, CMPK1, H2AC4, CORO1B, METTL15, NOL8, KPNA2, SMARCA5, LUZP1, CYCS, EPN3, MAGEB2, VPS13C, SRSF7, GNL1, MISP, SDHA, RCC2, TMCC3, PPP1R12A, IRF2BPL, CWF19L2, CCT3, PLEKHA5, TPD52, ZNF598, ETFA, HNRNPD, SMARCC1, RPS9, TMX1, PPIL4, ST13, H3-4, KRT15, EIF5B, FAM114A2, DPYSL3, RPA1, MYL6, NUP107, ITSN2, PDLIM3, PHF6, TSR1, AP2B1, RAP1A, PSMC4, SPOUT1, HNRNPL, GNL3, COPS5, NPM3, GAMT, PPP2R2A, MIER1, CDC42BPA, TNIK, ATP5PO, RAB33B, STMN1, MPRIP, IARS2, NCBP3, GRK2, NDC1, PPIL2, XRCC5, SRSF4, FTSJ3, KDM2A, LRRC7, EEF1A2, C2CD2L, CLPX, ERCC6L, NIPBL, IWS1, LPP, DMTN, RBM26, ATRX, STK33, NUCLEOLIN, MYDGF, SAFB, CALD1, ANKFY1, EHBP1L1, ANP32A, TPI1, ST7, BMS1, NACA, PSMC3, RPL36AL, PPP1R9B, SDE2, CAMSAP1, RPS25, HSD17B4, EIF3E, CHEK2, GTPBP4, G6PD, RB1, PPA2, FAM169A, NUDC, ACAT1, C1QBP, RANBP9, CDV3, RFC2, EXOC4, EEF1B2, RPP30, PHF5A, UACA, RPL18A, MAP2, SQOR, RPS27, LIN37, LYAR, TASOR, ADAR, PTMA, MASTL, STRN4, ERRFI1, DPCD, PSMA2, TANC2, ZC3H11A, RPS4X, YTHDF3, TRAPPC5, DECR1, USP15, CBX1, HS1BP3, SLIRP, GDA, PYCR1, GTF2F1, PRR14L, RNF214, PCCB, FKBP15, SMARCAD1, CANX, HK1, MRPL12, EFNB2, VPS26A, DYNC1LI1, MICALL1, IGF2BP2, VAPB, H2AZ2, LIN54, RBSN, LDHB, SPR, DVL3, APC, KIF2C, ARAF, NHLRC2, DGCR8, HNRNPM, FARSA, MDM4, HADHA, CSRP2, JPT2, RRP12, H1-4, ZNF280C, SNRPD1, GNAS, KRT6B, MAML1, MCM5, CTNNB1, MCM6, PRR12, CLMN, NOP58, PUM1, KBTBD2, DYNLL1, P4HB, PAICS, CALM1, ALDH18A1, SNUPN, CLASP2, TTF2, PDHB, RICTOR, ZFP62, MVP, DIS3, UGDH, PRPF6, NOC3L, EPN2, DCD, RRM2B, CLINT1, MT-CO2, EXOSC10, HCCS, METTL3, COPS7B, AHCYL1, TRA2B, PFKL, SLC25A11, PUS1, NFS1, RPS16, RPL37A, SH3RF1, SRP68, CSE1L, MTFR1, STBD1, RSF1, CCAR2, EARS2, NUFIP2, AHCY, ALDH6A1, TAGLN2, ATP5F1A, TDP1, TSN, UBAP2L, WDR36, MON2, CALR, ACTN1, YWHAQ, CDA, NECAP2, CCNL2, ATP2A2, RPS6KA1, SRRT, S100A14, DEK, ARFGEF2, SF3A3, PCK2, CPNE7, RBBP7, NCOA2, LARP1, FOXK1, SNRNP70, FLNB, POGZ, RBMX2, SMG1, NSUN2, RARS1, STK24, RPS12, SLC16A1, MAVS, ARF1, TRIP6, RTN4, PPM1D, HSPA8, TRMT1L, TASOR2, AKAP12, RBM27, AP3S1, STIP1, RBM33, ALMS1, ACTR2, COPS3, AGFG1, AP1B1, CORO1C, AKAP8L, FERMT2, SSH1, CHMP7, PDCL, PDCD6IP, SIX4, TIMM44, SKA3, GAPDH, NSD3, RTKN, EPB41L1, MCMBP, GTF2I, RRBP1, IRAK1, KDM4B, DPP3, ANXA1, ARHGEF1, EHBP1, GMPS, RPL26, TAF1, ACO2, STMN2, ACOT7, PRPS1, U2AF2, PLRG1, GIT1, S100A6, DYNC1I2, UNK, CALML5, ISYNA1, SETX, EXOC8, CACYBP, HNRNPU, SEC24B, ZNF638, KAT7, SEPTIN7, CHMP2B, CAPN2, HSF1, C1D, NEDD1, LYPLA2, HNRNPH2, RPL19, CD44, ABCC6, CAD, SHC1, NUP58, LGALS1, PYGL, USP10, ACSL5, NPAT, GIGYF2, TJP2, CRYBG1, EIF4G1, CEP170B, G3BP1, FLYWCH2, EEF2K, ACACB, PRPF38A, WTAP, IPO7, OSBPL11, ATP5F1B, CWC27, DOCK7, ETF1, ZNF827, PKN3, LRPPRC, RPS23, YEATS2, STAG1, CSTF3, LANCL2, SHTN1, ARHGEF18, WDR70, CWC22, PDHA1, SACK1B, WDR12, NRDE2, CTTN, NIBAN2, WDR75, STAU2, ABCF1, PSMA4, VARS1, COX4I1, CLASP1, GPATCH8, CIRSR, RAPGEF6, BCAR1, GSTP1, PHLDB1, IRF2BP2, RANGAP1, YY1, MDH1, PARP1, ACTC1, NLRP1, KHSRP, PPID, MDH2, DNM2, GPD2, NUP98, FARSB, BPNT1, IDH1, TRIM33, XRCC6, BOP1, RFC3, U2AF1, PCYT1A, CNTNAP4, ACTR3, CRIP1, PAFAH1B2, NARS1, HDLBP, ZNF207, TACC3, H2BC3, PDLIM7, RAPH1, AKAP17A, CDYL, AFDN, BSG, LMNA, SNX30, PAPSS1, SLC16A3, TMOD3, SDHB, STIM1, ATAD3B, DDX24, CEP131, DGKZ, PPM1G, BRD2, SLC30A6, KIF4A, PPP2R5D, AK2, BOD1L1, AGAP2, DNM1L, RFX5, ZYX, SEPTIN2, SRP72, ZNF516, RPS11, SSRP1, TTLL12, SH2D4A, RSRC1, CKAP2, SMCHD1, ZFR, POM121C, GGCT, UBE2L3, SRSF8, MCM7, RPAP3, ECPAS, MTCH2, SURF4, UQCRC2, GCLM, JUP, IK, ABCF3, P4HA1, DRG2, RRP1B, RPS6, CDK11A, DDX21, TAF2, RBM15, EIF4EBP1, HGS, CYB5B, TCEA1, DNAJA1, TUBA1B, WRNIP1, LIMA1, HDAC2, UBAP1, NXN, PSPC1, EIF5A, WARS1, RHOA, SUGT1, PINX1, IRS2, PPP6R1, RPL17, KARS1, GCLC, GTSE1, HEXIM1, ACSF3, ING3, TCP1, VASP, BCAS3, RPS15A, MCM3, PTBP1, EGFR, BUD13, PER1, LAMTOR1, OTUD6B, TALDO1, RSRC2, RRAGA, PDIA4, RNPEP, ALDH1B1, CNOT12, PLD3, NKRF, PPHLN1, THRAP3, DIP2B, SNW1, UBE2H, CAV1, EIF3L, ESF1, CAST, XIRP2, YTHDF2, AKAP13, SET, PBK, EIF2A, YWHAE, LAMTOR5, RRP8, PKM, ACTN4, NVL, RDX, DDX54, NPM1, GNPDA1, IST1, SUCLG1, PPP6R2, PLPBP, CAAP1, SEC24C, CRKL, VBP1
